Gene lists read by software from the paper's tables and supplementary files (Rummagene). Names were converted to human gene symbols, whatever the organism studied; row order is not kept.

Genes (2299): A2M, A4GALT, AADAT, AASS, ABCA1, ABCA3, ABCA4, ABCA7, ABCA9, ABCB10, ABCB4, ABCB6, ABCG1, ABCG2, ABHD14A, ABHD16A, ABHD17C, ABHD8, ABITRAM, ABTB2, ABTB3, ACAD8, ACADSB, ACBD7, ACKR3, ACTA2, ACTC1, ACTN3, ADA2, ADAM12, ADAMTS1, ADAMTS10, ADAMTS18, ADAMTS19, ADAMTS2, ADAMTS20, ADAMTS6, ADAMTS8, ADAMTS9, ADAMTSL2, ADCY2, ADCYAP1R1, ADD2, ADGRB1, ADGRE5, ADGRG2, ADPRH, ADRA2C, ADSS1, AFAP1L2, AFF3, AGPAT3, AHNAK, AIF1L, AIG1, AK3, AK4, AKAP1, AKAP6, ALDH1A2, ALDH1B1, ALDH4A1, ALDOC, ALK, ALPK2, ALPK3, ALPL, ALS2CL, ALX4, AMER2, AMOT, AMOTL1, AMOTL2, AMT, ANGPT1, ANGPT2, ANGPTL2, ANKEF1, ANKHD1-EIF4EBP3, ANKLE1, ANKRD27, ANKRD33B, ANKRD36B, ANKRD36C, ANKZF1, ANOS1, ANP32B, ANTXR1, ANTXR2, ANXA1, ANXA11, ANXA2, ANXA6, AOPEP, AOX1, AP1M1, AP1M2, AP1S2, AP1S3, AP5S1, APBA1, APCDD1, APELA, APH1B, APLN, APLNR, APOBEC3B, APOBEC3C, APOC1, APOE, APOL2, APOLD1, APRT, ARAP3, ARC, ARFGEF3, ARHGAP10, ARHGAP20, ARHGAP22, ARHGAP24, ARHGAP26, ARHGAP27, ARHGAP28, ARHGAP29, ARHGAP31, ARHGAP4, ARHGAP44, ARHGAP45, ARHGAP6, ARHGAP8, ARHGEF10L, ARHGEF16, ARHGEF17, ARHGEF19, ARHGEF28, ARHGEF35, ARHGEF37, ARHGEF4, ARHGEF5, ARHGEF6, ARID3A, ARID5B, ARL13B, ARL2BP, ARL4C, ARMCX3, ARMCX6, ARNT2, ARRDC3, ARSD, ARSJ, ARSL, ASB8, ASGR1, ASIC2, ASPHD1, ASPHD2, ASPNAT, ASTN1, ASXL1, ASXL3, ATCAY, ATF5, ATOH8, ATP10A, ATP10D, ATP1A3, ATP2A3, ATP2B4, ATP7A, ATP8A1, ATP8A2, ATP8B3, ATRNL1, ATXN1, ATXN7L1, AXIN2, AZIN2, B3GALNT1, B3GALT1, B3GALT2, B3GALT5, B3GAT1, B3GLCT, B3GNT5, B3GNT7, B4GALNT3, B9D2, BACE1, BACH2, BAHCC1, BAIAP2L1, BAIAP3, BAZ1A, BBOF1, BBS5, BCAM, BCAS4, BCDIN3D, BCHE, BCL2, BCL7A, BCORL1, BDH1, BEND4, BEX1, BEX2, BGN, BHLHE40, BICC1, BICDL1, BIVM, BLVRB, BMI1, BMP1, BMP2, BMP4, BMP5, BMP7, BMPR1B, BNC1, BNC2, BNIP3, BOK, BORCS7, BRINP1, BST2, BTG2, BTN2A1, BTN3A1, C11orf87, C15orf61, C17orf58, C1GALT1, C1QTNF6, C1QTNF7, C1R, C1S, C1orf115, C1orf21, C1orf226, C1orf94, C2CD2, C2CD2L, C2CD4A, C3orf52, C5, C5orf24, C6orf132, C7, C8orf88, CA12, CA14, CABP1, CACHD1, CACNA1A, CACNA1C, CACNA1I, CACNA2D2, CACNG4, CACNG7, CACNG8, CADM1, CADM2, CADM3, CADPS2, CALB1, CALN1, CAMK2D, CAMK2N1, CAMKK1, CAMKV, CAMSAP3, CAMTA2, CAPG, CAPN6, CARD10, CARMIL1, CARMIL2, CARMIL3, CASKIN1, CASP7, CASP9, CAVIN3, CBR1, CBS, CBX4, CBX8, CCDC102A, CCDC142, CCDC146, CCDC167, CCDC177, CCDC24, CCDC3, CCDC33, CCDC57, CCDC69, CCDC80, CCDC85A, CCDC92, CCL2, CCM2L, CCN4, CCND1, CCND2, CCNE2, CCP110, CD101, CD200, CD24, CD248, CD2AP, CD40, CD74, CD9, CD99L2, CDADC1, CDC42BPG, CDC42EP2, CDCA7L, CDCP1, CDH1, CDH10, CDH11, CDH2, CDH20, CDH23, CDH24, CDH6, CDHR1, CDHR3, CDK18, CDK6, CDKN1A, CDKN1C, CDON, CDS1, CDX1, CDX2, CDYL, CEBPZ, CELF5, CELSR2, CELSR3, CEP112, CEP19, CEP290, CER1, CERCAM, CFAP119, CFAP410, CFAP44, CFAP92, CFL2, CGN, CHCHD6, CHD3, CHDH, CHEK2, CHGA, CHGB, CHL1, CHMP3, CHN2, CHPF2, CHRD, CHRDL1, CHRM3, CHRM4, CHRND, CHST7, CHST9, CHSY3, CIART, CIBAR1, CILP2, CIMAP3, CISH, CITED1, CKAP4, CKMT1A, CKMT1B, CLBA1, CLDN15, CLDN19, CLDN6, CLDN7, CLEC1A, CLIP4, CLMN, CLN5, CLN8, CLU, CLYBL, CMAS, CMTM3, CNKSR1, CNKSR2, CNKSR3, CNMD, CNNM2, CNTFR, CNTN1, CNTN4, CNTNAP4, COBL, COBLL1, COL11A1, COL12A1, COL13A1, COL14A1, COL1A2, COL22A1, COL2A1, COL3A1, COL4A2, COL5A1, COL5A2, COL6A2, COL6A3, COL7A1, COL9A1, COL9A2, COLEC12, COMMD3, COMTD1, COQ8A, CORO2A, COTL1, COX7C, CPE, CPED1, CPLANE1, CPQ, CPXM1, CRABP1, CRABP2, CRB2, CREB3L4, CREBRF, CRIP2, CRIP3, CRIPTO, CRIPTO3, CRISPLD1, CRTC3, CRYBG2, CSAD, CSF1, CSGALNACT2, CSMD1, CSMD2, CSMD3, CSPG5, CST3, CTNNA2, CTNND2, CTSB, CTSC, CTSH, CTSV, CTTNBP2, CUEDC1, CUL7, CXADR, CXCL12, CXCR4, CYB5A, CYB5R2, CYBA, CYP1B1, CYP24A1, CYP26A1, CYP26B1, CYP2S1, CYP4V2, CYP7B1, CYRIA, CYTH3, CYTL1, DAAM2, DAB2, DACH1, DACT1, DACT3, DAP, DAZAP2, DBNDD1, DBNDD2, DCC, DCHS1, DCLK2, DCLRE1B, DCN, DCTN3, DDAH2, DDHD2, DDIT4L, DDR1, DDR2, DDT, DDX25, DEDD2, DENND2B, DENND6B, DGKK, DHRS11, DIAPH2, DIPK2A, DISP1, DLC1, DLG1, DLGAP1, DLGAP3, DLL1, DLL3, DLX1, DLX2, DLX5, DLX6, DMD, DMKN, DMPK, DMRT2, DMTN, DMXL2, DNAH11, DNAH9, DNAI3, DNAJB6, DNAJC6, DNASE2, DNMBP, DNMT3B, DOCK3, DOCK9, DOK6, DPF3, DPH6, DPP10, DPP6, DPPA4, DPT, DPYD, DPYSL3, DPYSL4, DRC11, DSC3, DSP, DTX1, DTX3, DTX3L, DUSP1, DUSP16, DUSP18, DUSP23, DUSP5, DYNC1I1, DYRK4, DYSF, DZANK1, EBF4, ECE2, ECM1, EDA, EDAR, EDARADD, EDN3, EDNRB, EEF1A2, EFCAB7, EFEMP1, EFHD1, EFNA5, EFNB1, EFNB2, EGFL7, EGFLAM, EGLN3, EIF2AK4, ELAC1, ELAVL2, ELFN1, ELK3, ELOVL2, EMB, EMILIN1, EML2, EMP3, EN1, EN2, ENC1, ENHO, ENKD1, ENO2, ENOX1, ENPP1, ENPP2, ENPP4, ENPP5, ENTPD7, EOGT, EPB41L3, EPB41L4B, EPCAM, EPHA1, EPHA2, EPHA4, EPHA5, EPHB3, EPHB6, EPHX3, EPM2AIP1, EPOP, EPOR, EPPK1, EPS8, EPS8L1, EPS8L2, ERBB2, ERMP1, ERRFI1, ERVH48-1, ERVMER34-1, ESCO1, ESRP1, ESRP2, ETNK2, ETS2, ETV1, EVA1A, EVA1B, EVI5, EVX1, EXOSC5, EYA4, F11R, FAABTP, FABP3, FABP7, FADS3, FAM110B, FAM111A, FAM117A, FAM120B, FAM124A, FAM131B, FAM13B, FAM149A, FAM161B, FAM162A, FAM168B, FAM184A, FAM204A, FAM221A, FAM222A, FAM222B, FAM47E-STBD1, FAM53B, FAM78A, FAM89A, FAM89B, FAR2, FAT4, FBLN1, FBLN5, FBLN7, FBN1, FBN2, FBRS, FBXL14, FBXL17, FBXL3, FBXO27, FBXO41, FBXO44, FCHO1, FCHSD1, FCHSD2, FERMT1, FERRY3, FEZ1, FEZF1, FGD4, FGD5, FGF10, FGF11, FGF17, FGF18, FGF2, FGF7, FGF8, FGF9, FGFBP3, FGFR2, FGFR4, FGFRL1, FHDC1, FIG4, FIGNL2, FILIP1L, FITM2, FKBP11, FKBP1B, FKBP4, FKBP7, FKBP9, FLNC, FLRT2, FLRT3, FLT1, FLVCR1, FLVCR2, FMN1, FMNL1, FMOD, FN1, FN3K, FNDC10, FNDC3A, FOSL2, FOXA3, FOXB1, FOXC1, FOXC2, FOXD1, FOXI3, FOXN3, FOXO1, FOXO3B, FOXO4, FRAT2, FREM1, FREM2, FRMD4B, FRMD5, FRMD6, FRY, FSCN1, FUT1, FUT9, FXYD5, FYTTD1, FZD1, FZD10, FZD5, FZD7, FZD8, GABRA5, GABRB2, GABRB3, GABRG3, GABRQ, GAD1, GADD45A, GAL, GAL3ST1, GAL3ST3, GALNT12, GALNT17, GALNT3, GALNT4, GALNT7, GAP43, GAREM2, GASK1B, GATM, GBA1, GBX2, GCA, GCH1, GCHFR, GCLC, GCNT2, GCNT4, GDF10, GDF11, GDNF, GDPD2, GFPT2, GGCT, GGH, GGT1, GHDC, GLB1L2, GLB1L3, GLDC, GLI3, GLIPR1, GLIPR2, GLIS3, GLMP, GLRB, GLT1D1, GMDS, GNAI1, GNAO1, GNG11, GNPTAB, GOLPH3L, GPATCH11, GPC4, GPC6, GPHN, GPLD1, GPM6B, GPR143, GPR160, GPR161, GPR162, GPR176, GPR27, GPR63, GPRC5B, GPRIN2, GPSM1, GRAMD1A, GRAMD2B, GREB1, GREB1L, GREM1, GRIK4, GRIK5, GRIN2D, GRIN3A, GRK3, GRK4, GRK5, GRM3, GRM4, GRTP1, GSN, GSTA4, GSTM3, GSTO1, GTF2E1, GUCY1A1, GULP1, GXYLT2, GYPC, H1-0, H1-2, H2AC18, H2BC12, H2BC15, H2BC5, H3C6, H4C8, H6PD, HACL1, HAGHL, HAP1, HAPLN1, HAPLN3, HAPLN4, HAS2, HAS3, HBP1, HCFC2, HCN4, HDC, HEG1, HELB, HELZ2, HERC5, HES4, HES7, HEY1, HFM1, HGSNAT, HHAT, HHIP, HHIPL2, HHLA1, HIVEP3, HK1, HK2, HLA-B, HLA-C, HLA-DOA, HLA-DQB1, HLA-DRB1, HLTF, HMCN1, HMGA1, HMOX1, HOOK1, HOOK2, HOOK3, HOXA1, HOXA10, HOXA11, HOXA13, HOXA2, HOXA3, HOXA4, HOXA5, HOXA6, HOXA7, HOXA9, HOXB1, HOXB13, HOXB2, HOXB3, HOXB4, HOXB5, HOXB6, HOXB7, HOXB8, HOXB9, HOXC10, HOXC11, HOXC12, HOXC13, HOXC4, HOXC5, HOXC6, HOXC8, HOXC9, HOXD1, HOXD10, HOXD11, HOXD12, HOXD13, HOXD3, HOXD4, HOXD8, HOXD9, HPDL, HPS3, HS2ST1, HS3ST3A1, HS3ST3B1, HSD11B2, HSPA12A, HSPA2, HSPB8, HTATIP2, HTRA3, ICA1, ICA1L, ICAM1, ICAM3, ICOSLG, ID1, ID2, ID3, ID4, IDH1, IER2, IER5L, IFI44L, IFIT5, IFITM1, IFNLR1, IFT22, IFT46, IFT57, IGF2, IGF2BP3, IGFBP5, IGFBP7, IGFN1, IGSF1, IGSF21, IGSF8, IGSF9B, IL10RB, IL11RA, IL13RA1, IL17D, IL17RB, IL17RD, IL1R1, IL1RAP, IL27RA, IL4R, IL6ST, ILDR2, IMPA2, INA, ING3, INPP1, INPP4B, INPP5D, INPP5F, INSIG2, INSR, INTS6L, IQCE, IQGAP2, IQSEC2, IRS4, IRX3, IRX5, ISLR, ISLR2, ISM1, ISOC2, ITGA11, ITGA2, ITGA2B, ITGA3, ITGA5, ITGA6, ITGA8, ITGB1BP1, ITPK1, ITPKB, ITPR3, ITPRID2, ITPRIPL2, JADE1, JADE2, JAG2, JAK2, JAKMIP2, JARID2, JHY, JMJD1C, JMY, JOSD2, JPH1, JPH3, JPH4, JUNB, KALRN, KANK2, KANK4, KAT2B, KAT6A, KAT7, KATNAL2, KAZALD1, KCNAB2, KCNC1, KCNC4, KCND1, KCND2, KCNH5, KCNK1, KCNK5, KCNK6, KCNMB1, KCNN1, KCNN2, KCNN3, KCNQ2, KCNS3, KCP, KCTD14, KCTD20, KDM4C, KDM6A, KDM6B, KERA, KHDRBS2, KHK, KIAA0040, KIAA0408, KIAA1755, KIF17, KIF1A, KIF21A, KIF21B, KIF24, KIF26A, KIF26B, KIF5A, KIFAP3, KIFC3, KIRREL1, KIRREL2, KITLG, KIZ, KLF15, KLHDC7A, KLHL24, KLHL29, KLHL3, KLHL36, KLHL8, KMT5A, KNDC1, KREMEN1, KRT18, KRT19, KYAT1, L1TD1, LAMA3, LAMB1, LAMC2, LARGE2, LASP1NB, LCK, LDAF1, LDHA, LEF1, LETM2, LGALS1, LGALS3BP, LGR5, LHFPL2, LHFPL4, LHFPL6, LHPP, LHX2, LIMCH1, LIN28A, LITAF, LIX1, LIX1L, LLGL2, LMCD1, LMF1, LMO2, LMO3, LMTK3, LMX1B, LNPEP, LNPK, LPAR1, LPAR3, LPAR6, LPCAT1, LPIN1, LPL, LRBA, LRFN5, LRIG1, LRMDA, LRP12, LRP1B, LRP4, LRRC1, LRRC17, LRRC2, LRRC27, LRRC37A3, LRRC4, LRRC4C, LRRC75A, LRRC8B, LRRC8D, LRRFIP2, LRRK1, LRRN4CL, LSAMP, LSR, LTBP3, LUM, LY6G6D, LYN, LYNX1, LYPD1, LYPD6B, LYST, LZTS3, MAB21L2, MACC1, MACO1, MACROH2A1, MACROH2A2, MAFK, MAGEL2, MAGI2, MAL2, MAMDC4, MAML2, MAML3, MAN1A1, MAN1A2, MANBA, MANSC1, MAP1A, MAP1LC3A, MAP2K1, MAP2K6, MAP3K9, MAP7, MAP7D1, MAPK11, MAPK8IP1, MAPKAPK2, MARK1, MARVELD2, MARVELD3, MATCAP2, MATN2, MB21D2, MBNL1, MBNL2, MBP, MC1R, MCRIP2, MDGA1, MECOM, MED12L, MEF2C, MEGF10, MEGF9, MEIOC, MEIS1, MEIS2, MEOX1, MET, METTL8, MEX3B, MFAP4, MFGE8, MFSD1, MFSD2A, MGAT3, MGAT5B, MGLL, MGMT, MGST1, MGST2, MICB, MID1, MID1IP1, MIDEAS, MIF4GD, MIMS2, MINAR1, MINDY4, MITF, MIXL1, MLLT11, MLLT3, MLLT6, MMP14, MMP17, MMP2, MMP24, MMP25, MNS1, MOB3A, MOB3B, MOB3C, MOCOS, MOK, MPC1, MPP2, MPV17L, MRC2, MROH1, MROH8, MSGN1, MSH2, MSRB3, MSX1, MSX2, MT1X, MTA3, MTCL1, MTCL3, MTFP1, MTMR7, MTSS1, MTSS2, MUC3A, MVB12B, MVK, MYC, MYCL, MYH14, MYH15, MYO16, MYO1E, MYO3B, MYO5C, MYOCD, MYOF, MYORG, MYOZ3, N4BP3, NAB2, NABP1, NAIP, NALF2, NANOG, NANOGP8, NAP1L2, NAPRT, NBEA, NBEAL2, NBPF1, NBPF10, NBPF14, NBPF15, NBPF19, NBPF20, NBPF26, NBPF8, NBPF9, NCALD, NCAM1, NCAN, NCAPH2, NCKAP5, NCOA5, NCOA6, NCOR2, NCR3LG1, NDP, NDUFAF7, NEBL, NEDD4, NEDD4L, NEDD9, NETO2, NEUROG2, NFE2L3, NFIA, NFIC, NFIX, NHERF1, NID1, NID2, NIN, NIPAL1, NIPAL3, NKAIN1, NKAIN2, NKD1, NKD2, NKX6-1, NLGN3, NLGN4X, NLK, NLN, NLRP2, NMB, NME1-NME2, NME3, NME5, NME6, NMNAT1, NMRAL1, NMRK2, NMU, NNT, NOG, NOS1, NOS1AP, NOTUM, NPDC1, NPEPL1, NPTXR, NPY1R, NQO2, NR0B1, NR2F1, NR2F2, NR6A1, NRARP, NRGN, NRIP1, NRIP3, NRP1, NRP2, NRXN1, NSUN7, NT5DC1, NTHL1, NTN1, NTRK2, NUAK1, NUDT7, NUP210, NUTM2A, NUTM2B, NUTM2D, OAF, OAZ2, OCA2, OCEL1, OCIAD2, OCLN, ODAD4, ODC1, ODF2, OGDHL, OLFM1, OLFM2, OLFM3, OLFML1, OMA1, OPLAH, OR8S1, ORAI2, OSBPL10, OSBPL6, OSCP1, OSR1, OTUD1, OTULINL, OTX2, P2RY1, P2RY11, PABPC4L, PABPC5, PAG1, PAIP2B, PAK1, PALD1, PALLD, PALM, PALM2AKAP2, PAM, PAQR8, PARD6B, PARM1, PARP14, PARP6, PARVA, PATJ, PAWR, PAX2, PAX3, PBK, PBX1, PBX3, PCBP4, PCDH11X, PCDH17, PCDH18, PCDH19, PCDH7, PCDH9, PCDHA10, PCDHGB6, PCDHGB7, PCDHGC3, PCDHGC4, PCLO, PCNX2, PCNX4, PCOLCE2, PCSK4, PCSK6, PCYT1B, PDCD2L, PDE10A, PDE3A, PDE4D, PDE7B, PDGFA, PDGFC, PDGFRA, PDGFRB, PDIK1L, PDK1, PDK3, PDLIM4, PDLIM7, PDPN, PDX1, PDZD4, PEA15, PENK, PFKFB2, PFKFB4, PFKP, PGAM1, PGBD5, PGGHG, PGM5, PHACTR3, PHC1, PHC2, PHF2, PHF7, PHLDA1, PHLDB2, PHYHD1, PHYHIP, PHYHIPL, PIANP, PIEZO1, PIF1, PIK3AP1, PIK3CD, PIK3R1, PIK3R3, PIM2, PIP4K2A, PIP4P2, PIPOX, PITPNM3, PITX2, PKDCC, PKNOX2, PKP2, PLA2G4A, PLAAT3, PLAGL1, PLAGL2, PLAU, PLCB1, PLCE1, PLCG2, PLCH1, PLCXD1, PLEKHA1, PLEKHA6, PLEKHA7, PLEKHB1, PLEKHG1, PLEKHG5, PLEKHG6, PLEKHH1, PLK2, PLPP1, PLPP2, PLPP6, PLS1, PLXDC2, PLXNA2, PLXNA3, PMP22, PNMA2, PNPLA6, PNPO, POC1B-GALNT4, PODXL, POLR3G, POU3F1, POU3F2, PPARGC1B, PPFIA3, PPFIA4, PPFIBP2, PPL, PPM1B, PPM1J, PPP1R13L, PPP1R14C, PPP1R15A, PPP1R16B, PPP1R1A, PPP1R26, PPP1R35, PPP1R9A, PPP1R9B, PPP2R2B, PPP2R2C, PPP4R4, PRAC1, PRAC2, PRDM1, PRDM14, PRDM2, PRDM4, PRELID2, PREX1, PREX2, PRICKLE2, PRICKLE3, PRKAA2, PRKAR1B, PRKAR2B, PRKCB, PRKCE, PRKCI, PRKCZ, PRL, PRMT2IP, PRMT8, PROB1, PROCA1, PROM1, PROS1, PROSER2, PROX1, PRR14, PRR22, PRR3, PRR36, PRRG3, PRRT2, PRRT4, PRSS16, PRSS23, PRSS35, PRSS56, PRSS8, PRUNE2, PSIP1, PSTPIP2, PTCH1, PTCHD4, PTGFRN, PTGIS, PTGR2, PTGR3, PTGS2, PTH1R, PTK7, PTPN21, PTPN4, PTPN5, PTPN6, PTPRF, PTPRJ, PTPRM, PTPRN2, PTPRR, PTPRU, PTPRZ1, PURA, PWWP2A, PWWP3B, PXMP2, PXMP4, PYGO1, QRICH2, RAB11FIP4, RAB29, RAB32, RAB36, RAB38, RAB39A, RAB39B, RAB3A, RAB3B, RAB3C, RAB3IP, RAB42, RAB9B, RABGAP1L, RAI1, RALGDS, RALGPS1, RAMP2, RAP1GAP, RAP1GAP2, RAPGEF3, RARRES2, RASGEF1A, RASGRF2, RASGRP3, RASL12, RASSF7, RB1, RBFOX1, RBFOX3, RBM20, RBM43, RBM47, RBMS2, RBP1, RBPMS, RBPMS2, RCAN3, REEP1, REEP6, RELB, RELL1, RELL2, RERG, RET, REV3L, RFFL, RFTN2, RFX4, RGL1, RGMB, RGPD6, RGS12, RGS17, RGS4, RGS9, RHBDD2, RHBDF2, RHBDL3, RHOB, RHOBTB3, RHOC, RHOD, RHOJ, RHPN1, RHPN2, RIC3, RIMBP2, RIMS2, RIMS4, RIN2, RIN3, RIPOR1, RIPOR2, RMI2, RMND5B, RND2, RNF125, RNF135, RNF152, RNF24, RNF43, RNFT1, ROCK2, ROR1, ROR2, RORB, RP9, RPE65, RPL22L1, RPL39L, RPP25, RPS6KA6, RRAGB, RRAGD, RRAS2, RRM2B, RSPO4, RTL5, RTN4R, RTN4RL1, RTN4RL2, RUMY1, RUMY2, RUMY3, RUMY4, RUNDC3B, RUNX1, RUNX2, RYR1, S1PR3, S1PR5, SACK1F, SACK1G, SACK1H, SALL1, SALL2, SALL3, SAMD12, SAMD15, SAMD4A, SAMD5, SAMHD1, SARDH, SAT1, SATB2, SCAMP5, SCARF2, SCD5, SCG3, SCG5, SCHIP1, SCMH1, SCML1, SCN4A, SCN4B, SCN5A, SCNN1A, SCRG1, SCRN3, SCUBE3, SDC4, SDK2, SEL1L3, SELENBP1, SEMA3B, SEMA3C, SEMA3D, SEMA3F, SEMA4B, SEMA5A, SEMA5B, SEMA6B, SENP7, SEPHS1, SERPINB8, SERTAD2, SERTAD4, SESTD1, SETBP1, SETD6, SETD7, SEZ6L2, SFRP1, SFRP2, SGCD, SGK3, SGMS2, SH2B3, SH2D5, SH3GL3, SH3RF3, SH3TC2, SH3YL1, SHANK1, SHANK2, SHB, SHC2, SHISA2, SHOX2, SIDT2, SIGIRR, SIK2, SIL1, SINHCAF, SIPA1, SIPA1L2, SIRPA, SIRT2, SIRT5, SKAP2, SKIL, SLAIN1, SLC12A8, SLC13A3, SLC15A3, SLC16A1, SLC16A2, SLC16A3, SLC16A4, SLC18A1, SLC18A2, SLC19A3, SLC1A1, SLC1A4, SLC1A6, SLC24A3, SLC25A14, SLC25A21, SLC25A24, SLC27A3, SLC27A5, SLC29A1, SLC29A3, SLC2A1, SLC2A12, SLC2A4, SLC30A4, SLC33A2, SLC35D1, SLC35F2, SLC35F6, SLC37A1, SLC38A4, SLC38A5, SLC39A10, SLC39A11, SLC39A14, SLC39A8, SLC40A1, SLC43A1, SLC43A2, SLC43A3, SLC44A1, SLC45A3, SLC4A11, SLC4A7, SLC4A8, SLC5A3, SLC66A2, SLC66A3, SLC68A1, SLC6A15, SLC6A16, SLC7A2, SLC7A3, SLC8A2, SLC8A3, SLC9A5, SLC9A7, SLCO2A1, SLCO3A1, SLCO4A1, SLFN13, SLIT2, SLIT3, SLITRK4, SLITRK5, SLITRK6, SMAD3, SMAD6, SMAD9, SMAP2, SMARCA2, SMARCD3, SMCO4, SMIM10L2A, SMIM14, SMIM20, SMIM3, SMPD1, SMPD3, SMPDL3B, SMS, SMYD2, SNAI2, SNAP25, SNRPN, SNURF, SNX22, SOAT1, SORL1, SOX13, SOX2, SOX3, SOX5, SOX6, SP5, SP6, SP7, SP9, SPACA9, SPAG6, SPARC, SPART, SPEF2, SPIN2A, SPINT1, SPINT2, SPMIP4, SPON1, SPP1, SPRED2, SPRY3, SPTSSB, SRPX2, SRR, SRRM3, SRRM4, SSBP2, SSBP4, SSC4D, SSH3, ST14, ST3GAL1, ST6GAL1, ST6GAL2, ST6GALNAC3, ST8SIA2, ST8SIA3, ST8SIA4, STAC2, STAG1, STARD9, STEAP2, STEAP3, STK40, STRA6, STRBP, STS, STX18, STX1B, STXBP2, SULF2, SULT1C4, SUN2, SUSD5, SVEP1, SVIL, SYN1, SYNE1, SYNGR2, SYNGR3, SYNPO2, SYP, SYT14, SYT16, SYT2, SYT3, SYT7, SYTL4, TAF4B, TAGLN, TAGLN3, TAMALIN, TANC1, TAP1, TAP2, TAPBP, TBC1D12, TBC1D19, TBC1D8, TBC1D8B, TBC1D9, TBX15, TBX3, TBXT, TC2N, TCAF1, TCEA3, TCEAL2, TCF15, TCF4, TCF7, TCF7L1, TCF7L2, TCHP, TCIRG1, TCTN1, TCTN2, TDO2, TDRKH, TDRP, TEAD4, TENM2, TENM4, TENT5B, TERF1, TERF2IP, TERT, TESC, TESK2, TESMIN, TET1, TET2, TEX261, TFAP2A, TFAP2B, TFAP2C, TFB1M, TGFA, TGFB1I1, TGFB2, TGFB3, TGFBI, TGIF1, THBS2, THBS3, THBS4, THEMIS2, THSD4, THSD7B, THTPA, THUMPD2, THY1, THYN1, TIAM1, TIFA, TIMP2, TIMP3, TIPARP, TJP2, TKT, TLCD1, TLCD3B, TLE3, TLE4, TLE5, TLR4, TMBIM1, TMC7, TMEM100, TMEM109, TMEM117, TMEM119, TMEM121, TMEM132A, TMEM132B, TMEM132C, TMEM132D, TMEM151B, TMEM169, TMEM178B, TMEM200A, TMEM204, TMEM263, TMEM37, TMEM42, TMEM50B, TMEM63A, TMEM74B, TMEM92, TMEM98, TMT1A, TMTC2, TMX4, TNC, TNFAIP2, TNFRSF10A, TNFRSF11A, TNFRSF11B, TNFRSF19, TNFRSF8, TNIK, TNNT1, TNRC18, TNS1, TNS2, TNS3, TNXB, TOM1L1, TOM1L2, TOP1MT, TOX, TOX3, TP53INP2, TPD52, TPGS1, TPMT, TPPP3, TPST2, TRAF3, TRAF3IP2, TRAM1L1, TRANK1, TRAPPC6A, TRERF1, TRIL, TRIM14, TRIM22, TRIM24, TRIM71, TRIML2, TRIO, TRMO, TRMT9B, TRNP1, TRPC4, TRPM3, TRPS1, TSC22D2, TSEN34, TSHZ1, TSHZ2, TSPAN33, TSPAN9, TSTD1, TTC28, TTC29, TTC3, TTC9, TTLL11, TTLL12, TUBA4A, TUBB4A, TUNAR, TWIST1, TWIST2, TWSG1, TXLNG, TXNIP, TXNRD2, TYMS, TYSND1, UBALD1, UBE2B, UBE2J1, UBE2QL1, UCHL1, UGP2, UGT3A2, UHRF1, ULBP3, ULK2, UNC13A, UNC5C, UNC5D, UNC93B1, UNG, UPP1, URAD, USO1, USP2, USP28, USP30, USP32, USP43, USP44, USP47, USP9X, VASH2, VASP, VAT1, VAT1L, VGLL4, VIM, VPS9D1, VRTN, VSIG10, VSIG10L, VSNL1, VWA1, VWA5A, VWCE, VWDE, WDFY2, WDPCP, WDR31, WDR44, WDR47, WFDC2, WIPF1, WIPF3, WLS, WNK2, WNT11, WNT3, WNT5A, WNT5B, WNT8A, WSCD1, WWC1, XKR7, XPA, YAF2, YBX2, YPEL3, ZAP70, ZBED3, ZBTB10, ZBTB16, ZBTB3, ZBTB38, ZBTB44, ZBTB8B, ZC3H12A, ZC3H12B, ZC3H12C, ZC3H8, ZCCHC12, ZCCHC24, ZDHHC22, ZDHHC23, ZEB1, ZEB2, ZFAND2A, ZFAND2B, ZFHX3, ZFHX4, ZFP1, ZFP30, ZFP42, ZFPM2, ZFR2, ZFYVE16, ZHX1, ZHX3, ZIC1, ZIC2, ZIC4, ZIC5, ZKSCAN1, ZMIZ1, ZMYND8, ZNF101, ZNF112, ZNF121, ZNF217, ZNF229, ZNF235, ZNF25, ZNF276, ZNF316, ZNF324, ZNF385A, ZNF398, ZNF410, ZNF428, ZNF436, ZNF441, ZNF446, ZNF467, ZNF483, ZNF488, ZNF491, ZNF497, ZNF503, ZNF516, ZNF521, ZNF525, ZNF544, ZNF547, ZNF551, ZNF57, ZNF583, ZNF584, ZNF585B, ZNF587B, ZNF589, ZNF596, ZNF671, ZNF677, ZNF70, ZNF703, ZNF704, ZNF713, ZNF771, ZNF775, ZNF777, ZNF800, ZNF804A, ZNF813, ZNF850, ZNF862, ZNF883, ZNF90, ZNRF2, ZSCAN10, ZSCAN22, ZSWIM4
Column: mmc4.xlsx-group_1-gene_name

Genes (1210): A2M, A4GALT, ABAT, ABCA4, ABCA9, ABCB4, ABCG2, ABHD14A, ABLIM1, ABTB2, ACKR3, ACSBG1, ACVR1, ADA2, ADAM12, ADAMTS19, ADAMTS9, ADCY2, ADCY5, ADCYAP1R1, ADGRA2, ADGRB1, ADGRB2, ADGRE5, ADGRG2, ADRA2A, ADSS1, AFF2, AFF3, AGPAT3, AHNAK, AHRR, AJUBA, AK4, AKAP7, ALCAM, ALDH3A2, ALDH5A1, ALPK3, ALPL, AMER2, AMOTL2, ANGPT1, ANGPT2, ANKRD13B, ANO2, AOPEP, AOX1, AP1S3, APC2, APELA, APLNR, APOBEC3C, APOLD1, AQP1, ARC, ARFGEF3, ARHGAP10, ARHGAP22, ARHGAP24, ARHGAP27, ARHGAP28, ARHGAP29, ARHGAP45, ARHGAP8, ARHGEF25, ARHGEF28, ARHGEF35, ARHGEF37, ARHGEF39, ARHGEF5, ARID5B, ARL4D, ARSD, ARSL, ASCL2, ASPNAT, ASXL3, ATCAY, ATL1, ATOSA, ATP10D, ATP1A3, ATP7A, ATP8B3, ATP9A, ATRNL1, B2M, B3GAT2, B3GNT5, B3GNT7, B4GALNT3, B9D1, BAALC, BACH2, BBOF1, BBS9, BCL2, BEND4, BGN, BICC1, BICDL1, BMP4, BMP6, BMP7, BNC1, BNC2, BOC, BORCS7, BST2, BTN3A2, C12orf57, C1GALT1, C1QTNF7, C1R, C1orf115, C1orf226, C1orf94, C2CD4A, C3orf52, C3orf70, C5orf24, C6orf132, CA12, CA2, CABP1, CACHD1, CACNA1A, CACNA1C, CACNA1E, CACNA2D2, CACNG4, CACNG7, CACNG8, CALB1, CALCRL, CALN1, CAMK1D, CAMSAP3, CAPG, CAPN6, CARD10, CAV1, CBR1, CBX8, CCBE1, CCDC169, CCDC33, CCDC80, CCDC85A, CCL2, CCM2L, CCNG2, CD109, CD200, CD248, CD34, CD40, CD83, CD9, CD99, CDC42BPG, CDC42EP5, CDCP1, CDH1, CDH10, CDH11, CDH23, CDH6, CDH7, CDHR1, CDK14, CDK19, CDKN1C, CDON, CDS1, CDX1, CDX2, CEL, CELF5, CERS4, CFAP44, CFAP92, CGNL1, CHCHD10, CHGA, CHGB, CHRM4, CHRND, CHST3, CHST7, CHST9, CKMT1A, CKMT1B, CKMT2, CLDN19, CLDN6, CLEC1A, CLIP3, CLIP4, CLMP, CLU, CNKSR1, CNMD, CNR1, CNRIP1, CNTFR, CNTN4, CNTNAP2, COBL, COL11A1, COL11A2, COL12A1, COL3A1, COL5A2, COL6A3, COL8A1, COLEC12, COMMD3, CORO2A, CPE, CPED1, CPQ, CPT1A, CRABP2, CREB5, CRIP3, CRIPTO, CRIPTO3, CRISPLD1, CRYBG2, CRYL1, CSMD3, CSPG4, CST3, CTNND2, CTSC, CXCL12, CYP24A1, CYP2S1, CYP2U1, CYP7B1, CYTL1, DAAM2, DACH1, DACT3, DAZAP2, DBNDD1, DCBLD1, DCHS1, DCLK1, DCLK2, DCN, DDB2, DDR2, DENND1B, DENND2A, DENND2B, DENND2C, DENND6B, DGKK, DHRS11, DIXDC1, DKK1, DLG1, DLG2, DLGAP3, DLL1, DLL3, DLX5, DMKN, DMRT2, DMRTA1, DMTN, DNAAF4, DNM3, DNMT3B, DOCK10, DOCK11, DOK6, DPP10, DPPA4, DPT, DSC3, DSEL, DTNA, DTWD2, DTX3L, DUSP23, DUSP5, DYNC1I1, DYRK4, ECEL1, ECM1, EDN3, EDNRA, EDNRB, EEF1A2, EFEMP1, EFHD1, EGFL6, EGLN3, ELN, ELOVL2, EMB, EMILIN1, EMILIN3, EML2, ENDOD1, ENHO, ENO2, ENOX1, ENPP1, ENPP5, ENTREP2, EOMES, EPCAM, EPHA1, EPHA3, EPHA5, EPHX3, EPOP, EPPK1, EPS8L2, EPSTI1, ERVH48-1, ESRP1, ESRP2, ETS1, EVC, EVX1, F11R, F2RL1, FAM124A, FAM131B, FAM161B, FAM86B1, FARP1, FBLN1, FBLN5, FBN1, FBXL14, FBXL17, FCHO1, FDXR, FERMT1, FEZF1, FGD5, FGF13, FGF17, FGF2, FGF4, FGF7, FGF9, FGFR3, FGFR4, FHOD3, FILIP1L, FKBP11, FKBP4, FKBP7, FLI1, FLRT1, FMN2, FMOD, FOSL1, FOSL2, FOXA3, FOXD1, FOXD3, FOXI3, FREM1, FRMD5, FRMD6, FRMPD3, FST, FUT1, FXYD5, FXYD6, FZD1, FZD10, FZD4, GABRA4, GABRA5, GABRB2, GABRB3, GAD1, GAL, GAL3ST1, GAL3ST3, GALNT12, GALNT14, GALNT16, GALNT17, GALNT3, GAREM2, GASK1B, GBX2, GCA, GCH1, GCNT2, GDF10, GDF11, GDPD2, GDPD5, GFPT2, GLCE, GLDC, GLI3, GLIS3, GLMP, GLRB, GLT8D2, GNAO1, GNG11, GNG12, GNG2, GNG4, GPC3, GPR157, GPR162, GPR37, GPRC5B, GPRIN2, GREM1, GRIK5, GRIN3A, GRK5, GRM4, GSTM3, GSTO1, GTF2IRD2B, GUCY1A1, GUCY1A2, GUCY1B1, GXYLT2, H2BC12, HABP4, HAS3, HCFC2, HCN4, HDC, HECA, HECW2, HERC5, HES4, HES7, HEY1, HHIP, HHLA1, HLA-C, HLA-DOA, HLA-DPB1, HLA-DQB1, HLA-DRB1, HMGA1, HNF1B, HOXA1, HOXA10, HOXA11, HOXA5, HOXA6, HOXA7, HOXA9, HOXB1, HOXB2, HOXB4, HOXB6, HOXC10, HOXC11, HOXC12, HOXC13, HOXC4, HOXC6, HOXC8, HOXC9, HOXD10, HOXD11, HOXD12, HOXD13, HOXD3, HOXD4, HOXD8, HOXD9, HPDL, HPSE2, HRC, HRH1, HS3ST2, HS3ST3B1, HSD17B4, HSPA12A, HSPA2, HSPB8, HTATIP2, ICA1L, ICAM1, ICOSLG, ID4, IDH1, IER3, IFI44L, IFI6, IFITM1, IGF2, IGFBP3, IGFBP5, IGFN1, IGSF3, IGSF9B, IL11RA, IL17D, IL1R1, IL6ST, INA, INF2, INHBA, INKA1, INPP4B, INPP5D, INPP5F, IRS2, IRS4, IRX2, IRX5, ISM1, ITGA11, ITGA3, ITGA4, ITGA6, ITGA9, ITGAV, ITGB8, ITPR3, ITPRIPL2, IVNS1ABP, JADE2, JAK1, JCAD, JPH3, JPH4, JUN, KANK4, KBTBD8, KCNC1, KCND2, KCNG1, KCNIP1, KCNK5, KCNMA1, KCNMB1, KCNQ5, KCTD12, KCTD14, KERA, KHK, KIAA0408, KIF1A, KIF26B, KIF5A, KIFAP3, KIRREL1, KIRREL3, KISS1R, KITLG, KLHDC7A, KLHL29, KNDC1, KRT18, KRT19, KRT8, LAMA3, LAMA4, LARGE2, LCK, LDB2, LGR5, LHFPL4, LHPP, LIF, LIN28A, LINGO1, LIX1, LLGL2, LMX1B, LNPEP, LNPK, LOC102724428, LONRF1, LOX, LPAR1, LPAR3, LRFN5, LRMDA, LRP1B, LRRC27, LRRC75A, LRRK1, LRRN1, LRRN2, LRRN4CL, LSAMP, LSR, LTBP3, LUM, LUZP2, LY6G6D, LY6G6F-LY6G6D, LYN, LYNX1, LYPD6B, LYST, LZTS1, MACC1, MACROD2, MAF, MAGEL2, MAGI2, MAML2, MAML3, MAN1A1, MAP1A, MAP1LC3A, MAP3K20, MAP3K21, MAP7, MARCHF4, MARK1, MARVELD2, MARVELD3, MATN2, MBNL1, MBNL2, MBNL3, MCC, MDFIC, MDGA1, ME1, MECOM, MEF2C, MEGF9, MEIOC, MEIS3, MGLL, MGST1, MICAL2, MICB, MITF, MIXL1, MLLT3, MMP11, MMP14, MMP17, MMP25, MOB3C, MOCOS, MPP1, MPPED2, MRAS, MRC2, MRM1, MSGN1, MSRA, MSRB3, MT1X, MTARC1, MTCL3, MTM1, MTMR11, MTSS1, MTURN, MUC3A, MXD1, MXRA5, MXRA7, MXRA8, MYB, MYCL, MYH14, MYLIP, MYLK, MYO16, MYO1F, MYO3A, MYO5C, MYOCD, MYOF, MYOM2, MYORG, N4BP3, NABP1, NACAD, NACC2, NANOG, NANOGP8, NAV1, NBPF10, NCALD, NCAM1, NCAN, NCEH1, NCR3LG1, NDP, NDRG1, NEBL, NEDD4L, NEFL, NETO2, NEXMIF, NFATC4, NFE2L3, NFIA, NHSL3, NID1, NIPA1, NIPA2, NKAIN2, NKD2, NKX1-2, NKX6-1, NLRP1, NLRP2, NME5, NMRK2, NMU, NNT, NOD1, NOG, NOS1, NOS1AP, NOTUM, NOX4, NPAS2, NPIPA7, NPR3, NQO2, NR5A2, NR6A1, NRG1, NRG2, NRGN, NRP2, NRTN, NSUN7, NT5E, NTF3, NTN1, NTS, NUDT7, NXPH4, OAF, OAT, OCA2, OGDHL, OLFM1, OLFML1, OLFML3, OMA1, OPHN1, OPLAH, OTULINL, P2RY1, PACSIN3, PAG1, PALLD, PALM2AKAP2, PALS2, PAM, PAOX, PARD3B, PARM1, PARVA, PAWR, PAX3, PBX3, PCDH11X, PCDH17, PCDH18, PCDH7, PCDHB10, PCDHB14, PCDHGB6, PCDHGC4, PCED1B, PCOLCE, PCOLCE2, PCSK6, PCYT1B, PDE10A, PDE11A, PDE1B, PDE3A, PDE4B, PDE4D, PDE7B, PDGFA, PDGFRB, PDIK1L, PDK1, PDLIM4, PDZD2, PDZD4, PDZRN3, PENK, PGM1, PHACTR3, PHYHD1, PHYHIPL, PIEZO2, PIK3CB, PIM2, PIPOX, PITX2, PLA2G4A, PLCG2, PLEKHA2, PLEKHA7, PLEKHB1, PLEKHG3, PLEKHG6, PLPP2, PLPP3, PLS1, PLXNA4, PLXNC1, PLXND1, PMP22, PNPO, PODXL, POLR3G, POSTN, PPARGC1B, PPFIBP2, PPL, PPM1J, PPP1R14C, PPP1R16A, PPP1R1A, PPP1R3B, PPP1R3C, PPP2R2B, PPP2R2C, PPP4R4, PRDM14, PRDM16, PRELP, PREX1, PRICKLE2, PRICKLE3, PRKCE, PRKD1, PROCR, PROS1, PROSER2, PRRX2, PRSS16, PRSS23, PRSS8, PRTG, PRUNE2, PTCH1, PTGS2, PTH1R, PTPN6, PTPRD, PTPRO, PTPRR, PTPRZ1, PWWP3B, PXN, PYGO1, RAB22A, RAB32, RAB36, RAB38, RAB3B, RAB40B, RAB43, RAB9B, RABGAP1L, RAP1GAP, RAP1GAP2, RAPGEF5, RASGEF1A, RASL12, RBM47, RBMS3, RBP1, RBPMS, RBPMS2, REEP1, RERG, RESF1, RET, RFTN1, RFTN2, RFX4, RGL1, RGS4, RHBDF1, RHBDF2, RHBDL3, RHOF, RHOJ, RIC3, RIMBP2, RIMS2, RNF150, RNF152, ROBO2, ROR1, RORA, RPE65, RPS6KL1, RSPO3, RTN1, RTN4RL2, RUMY3, RUNDC3B, RUNX2, RXRB, S1PR1, S1PR3, S1PR5, SACK1F, SACK1G, SACK1H, SALL4, SAMD14, SAMD4A, SAMTOR, SARM1, SAT1, SCAPER, SCG3, SCNN1A, SCRG1, SCUBE2, SCUBE3, SDC2, SEL1L3, SEMA3B, SEMA5A, SEMA5B, SEMA6A, SEMA6B, SEMA6D, SEPTIN5, SERINC5, SERPINB1, SERPINB9, SERPINE2, SERPINF1, SESTD1, SETBP1, SETD4, SFRP2, SGCD, SGK3, SH2B3, SH2D5, SH3BP5, SH3GL2, SH3RF3, SH3YL1, SHANK2, SHISAL1, SHROOM4, SIK1, SKA1, SKAP2, SLC12A8, SLC15A3, SLC16A4, SLC16A5, SLC18A1, SLC24A2, SLC24A3, SLC29A4, SLC2A1, SLC38A5, SLC39A8, SLC43A1, SLC47A1, SLC6A15, SLC7A5, SLC8A2, SLC9A7, SLCO3A1, SLFN13, SLIT2, SLIT3, SLITRK4, SLX1A, SMAD3, SMAD9, SMARCD3, SMIM3, SMPDL3B, SNAP25, SNCAIP, SNTA1, SNX16, SORBS2, SORCS3, SORL1, SOSTDC1, SOX3, SOX5, SOX6, SP5, SP8, SPARC, SPARCL1, SPINT1, SPINT2, SPP1, SPRY1, SRCIN1, SRPX2, SRRM3, SRSF8, SSBP2, SSC4D, SSH3, SSPN, ST14, ST6GAL2, ST6GALNAC3, ST8SIA3, ST8SIA5, STC1, STEAP2, STEAP3, STMN3, STON2, STXBP2, SUGCT, SULT1C4, SVEP1, SVIL, SYNGR3, SYNM, SYNPR, SYP, SYT1, SYT3, SYT7, SYTL1, SYTL2, TANC1, TANC2, TAP1, TBC1D2, TBC1D30, TBX2, TBX6, TBXT, TCEAL2, TCERG1L, TCF7, TCF7L1, TCHP, TCIRG1, TDO2, TDRKH, TENT5B, TERT, TESC, TESK2, TESMIN, TFAP2A, TGFB2, TGFBI, TGFBR2, THBS1, THBS2, THBS3, THEMIS2, THSD4, THUMPD2, TIMP2, TIMP3, TLCD1, TLCD3B, TLL2, TLR4, TMBIM1, TMEM100, TMEM117, TMEM119, TMEM121, TMEM131L, TMEM132A, TMEM132C, TMEM151B, TMEM198, TMEM204, TMEM263, TMEM74B, TMEM88, TMEM92, TMX4, TNFAIP2, TNFRSF10A, TNFRSF10C, TNFRSF19, TNFRSF25, TNFRSF8, TNIK, TNNT1, TNS1, TP73, TPD52, TPD52L1, TPM1, TPPP3, TPST2, TRABD2A, TRAF3IP2, TRIL, TRIM14, TRIM22, TRIM71, TRIML2, TRMT2B, TRPC4, TRPM3, TRPS1, TSHZ2, TSHZ3, TSPAN18, TSPAN33, TSTD1, TTC29, TTC3, TTYH2, TUBB2A, TUBB2B, TUBB4A, TUNAR, TWIST1, TWIST2, UGT3A2, UNC13A, UNC5B, URAD, USP44, UST, VAMP8, VANGL1, VASH2, VAT1L, VAV3, VCAM1, VRTN, VSNL1, VSTM4, VWA5A, VWDE, WARS1, WDR17, WFDC2, WIF1, WIPF3, WLS, WNT11, WNT2B, WNT3, WNT3A, WNT4, WNT5B, WNT8A, WSCD2, WWP1, XKR4, YBX2, YPEL2, ZAP70, ZBED3, ZBTB16, ZC3HAV1, ZEB1, ZFHX3, ZFHX4, ZFP42, ZFPM2, ZFR2, ZFTA, ZHX1, ZIC1, ZIC3, ZIC4, ZMAT4, ZNF154, ZNF25, ZNF273, ZNF385C, ZNF428, ZNF521, ZNF544, ZNF585B, ZNF587B, ZNF600, ZNF671, ZNF681, ZNF704, ZNF844, ZNF90, ZSCAN10
Column: mmc4.xlsx-group_2-gene_id

Paper: PMC9023813 (part 3 of 8)
